Paper: PMC8693183 (part 1 of 3)
Source: Rummagene, which extracts columns of genes from supplementary tables. Genes are given as human symbols even where the study used another organism, and not in the table's order.

Column: Table_2.xlsx-Suppl_Table_2-Unnamed_6
Caption: Click here for additional data file
Genes (1113): MAPT, PIK3R5, UCHL5, EGLN3, RGS2, CHD1, CYP27A1, ZNF471, ANKLE2, IL1B, EHD3, RNF40, CDCA7, ATF7, CAMK2N2, ATP2A1, PRKAG1, TSC22D3, NFKB1, SDS, CSTB, TRAPPC13, KPTN, CXCR4, HOXA7, TMC5, FIBIN, HIRIP3, MAPK13, PRSS27, RPL8, CHCHD4, MET, FGG, CUZD1, RNF121, MCM2, CEP295, CEBPD, YRDC, BBS5, ITGA6, TWIST2, ERMAP, IL11, IGFBP6, NUAK2, NKX3-2, MAP2K2, FARSB, RAB7A, FRAT2, HMGCR, RASGEF1B, C3, RRS1, SGTA, ACOX3, CH25H, FGFBP1, MKRN2, ELAC1, PRKAB1, PIK3CG, PLS3, C6orf136, NDRG1, CFD, MMP13, TRIM16, IRF1, SAR1A, OLFM1, ARMH1, SMCO4, TACSTD2, H1-0, GDA, SCIN, CHMP2B, CXCL2, FBXW7, MGST1, DFFB, SNF8, SOCS7, CTDSP2, SF3A2, ZFP36L1, XPOT, CCDC18, CIDEC, TTC9C, NKX3-1, PIEZO2, PHOSPHO1, SUPT6H, PPP1R15B, MTF1, CDA, SNCG, ATG16L1, VAV1, SEC23B, MAFK, ST6GALNAC2, ABHD17B, ZBED5, IER5, GABARAPL2, CCL16, PSMB8, CLP1, UGDH, LEPR, EIF1B, SULT1C4, CASP10, CASTOR1, PPAN, MCF2L, RAP1B, F2RL1, PDE4B, LRMDA, C7, EXOC1, GIMAP8, BCKDK, EIF1, DNAJB5, HRAS, CLIC2, RGS1, GYG1, FAM20C, ABHD2, PTGIS, FADS2, CD22, SLC20A1, ANGPTL2, UMOD, TPM1, GSTP1, NPDC1, PIF1, H1-10, GOLGA6L2, ELOVL1, LCMT1, PLEK2, AHR, CCNE2, KRTAP10-10, TBL1XR1, RPL23, CIRBP, PEX1, UTP25, BLVRB, HOXD3, TP63, IFITM3, EOMES, SOX2, TNFRSF6B, CTSS, ARHGAP27, PTPRF, CCL14, TRPM7, KCTD5, SEC61A1, DDX3X, MMP3, CRISP3, FNTA, NHS, NACA, PRR27, AKIRIN1, SOCS3, CD40, ADGRE3, HACL2, PBLD, GNA13, ZPR1, SERPINB1, FITM2, NIF3L1, TMEM120B, DCAF13, DCTPP1, CYCS, SPAG6, ZNRD2, ZHX1, CRYAB, WASL, TSLIG1, HLA-B, FAM13B, RDH12, B3GAT2, CD84, PMP22, RASSF8, RASL11B, DNAJC5B, NCEH1, ARL5B, MAFF, PLA2G4B, CPSF2, GOLM2, BTN2A1, GIMAP7, MAG, MYOC, GATAD1, ADRM1, PNKP, PIGG, CD83, PRELID3B, DUS4L, GTPBP2, ZNF146, TLR5, CHAC1, CDKN1C, FAM3C, RFC3, GNPNAT1, ASB14, GLIPR2, GALNT5, LIMA1, HCAR2, PERP, BRWD1, FUNDC1, SLC9A3, PRKD2, CR1, CSRP3, SLC30A1, TIMM44, FOXL2, ZFAND3, TOM1, BCL3, MID1IP1, TUBA1A, GJB1, DDIT4L, MACF1, AGT, TMEM127, DNMT3A, LRRC3B, MTOR, BMP4, CTSF, HAMP, C1QBP, PAX1, LPL, SGK1, GTF2A1, ARL4A, TBCB, SH3BP4, CRISPLD2, MYC, FKBP11, CCDC40, KLF2, NUPR1, JAZF1, CRHBP, IL1RAPL2, HTATSF1, LSM14A, HOXB3, CYP7A1, ZNF729, MED19, DNAJC5, DUSP22, LAMA3, GID4, NPM1, THBS2, TNFSF10, AKT2, ALDH18A1, CFAP20, PTGR1, RAC1, PFKFB4, ACSL4, F2, CYP2J2, ZNF79, CTLA4, HSP90AB1, NDUFAF4, ABCF3, MCL1, TRIM14, NOP58, RARS2, IL21R, PCF11, ANXA1, ARF5, FN1, KRTAP12-2, TARDBP, SPRYD3, G3BP1, SCN4A, USP4, TPST1, ITGB1, PDXK, NLRX1, ANP32E, MGAT3, F3, BOLA2B, BCL7B, YWHAB, DDX18, ADCYAP1, CEACAM1, TBL3, AMD1, FSTL3, GBP1, EIF4G1, FABP6, DSP, FAM135A, MR1, FCGBP, RPP30, HRNR, PEX10, COL14A1, SMIM11, KIRREL3, LINGO3, TTC31, PEF1, DBI, FNBP1L, CBS, MAP4K4, BRF2, MORN3, APOO, GAS7, BCL6, MFSD2A, IRF6, RNF139, GLS, PM20D2, TKTL2, MYH9, RACK1, SLC14A2, DGAT1, TAGLN2, IER2, HMCN1, COL12A1, ZBTB1, ZNF501, FTH1, DHRS13, SAMD9L, DKC1, HEATR1, SPATA22, HBA1, GGT5, NIFK, ITFG2, SAA2, HLA-C, RETREG2, ANGPTL7, ARRDC2, JUN, CYRIA, PLAC8L1, ABCF2, PFKFB3, LACTB2, TIMM29, MINDY4, TSKU, SPACA4, KRT14, ADAM23, AIFM2, RAP2B, SLC25A17, POGLUT3, IL4, MIOS, ANAPC5, DNAJA4, HOXC13, CTSZ, ATP5MC3, DAPK3, MFAP1, CASP3, DLG3, SCAND3, ZNF180, SOCS1, CXCR2, CD53, ITIH3, IMPDH1, ALB, CCL20, TLCD4, PTPRA, FRRS1, PDCD6, LSM2, TGM1, ZBED8, MAPK6, BRINP3, LRRC49, G6PC3, ABCG2, DPY30, CLDN7, DNAL4, KLHL6, LRRN4, EHMT2, MYO18B, MARCKSL1, THAP1, RGS12, PTGS2, SLC30A4, IL12RB1, SULT1C3, CCL7, SLC17A5, ST3GAL1, RAPGEF2, AGR3, DMBT1, NAT10, PRB3, GALNT18, ACKR3, MARCHF3, HAGH, TPX2, BNIP3, APOA2, MFSD6, CEBPB, CCDC86, OARD1, ELOVL7, C8G, KRT16, CCDC127, GBP3, DTX3L, TWIST1, TM2D2, TAPBP, IL10RB, PDLIM4, THOC1, CD81, CTCF, SMTN, PML, DEPDC5, MLF1, MYLK, RSPH6A, PPP1R3B, PEX13, WDSUB1, C4BPA, IRGC, SHH, RAB1A, ZNF214, SKA2, ZNF185, CYP2F1, ZKSCAN4, PTS, HSPA8, GREM1, ABCE1, PLEKHG5, COL28A1, RHOB, INAVA, GNL3, RBM45, IRF2, BCL2L1, PGBD4, CFB, AP1AR, DUSP14, AGPAT4, ELL, LRRC58, MIEN1, PSG8, PLK3, POF1B, SLC5A1, DNMT3B, TGFBR2, GBA2, PAQR8, BMI1, EXOSC6, GNL2, PHETA1, VCAM1, BNIP1, C7orf25, PRKN, FAHD1, PCGF6, MYCL, SNU13, FBLIM1, AKR1B1, SRR, TLN2, BRD2, ADGRL2, KRTAP9-1, IPO7, HSPD1, HNRNPK, NARF, MVP, CPLANE2, TAP2, DYNLL2, FAH, PLSCR1, JUNB, DLL3, ACOT7, INPP5A, RGS14, IL1R2, POLDIP3, MMP9, CSF2, NRG1, SFT2D2, CRABP2, SRSF7, RRP12, ZNF341, MPHOSPH6, HSD3B7, DCUN1D5, LRRC8C, PRMT1, BAG4, FDX1, LONP2, MOSPD2, FAM89A, DHRS3, DDIT4, RNF212, COX6C, FOXA2, CD28, TFPI2, SESN1, MBD2, PHLDA2, YWHAZ, IL7R, HMGB3, TENT4B, TIMP2, TXNIP, ANKH, ATRX, TRAM2, ARL15, MEAF6, MOG, SLC3A2, CCN1, NUDT8, SHOX, LALBA, UBE2R2, ASL, GPR180, REM2, PPARD, NBN, MYO9B, SRPRB, VEGFA, CTPS1, P2RY8, TPM3, DUSP5, HMOX1, COQ10B, SSC5D, RSL1D1, TRABD, AMPD1, MED26, ITSN1, REEP3, DDX5, DPP9, SSH1, NOS2, HSPA5, PDE7A, SPATA13, POLR1B, PTRH1, TRAF6, NTAQ1, LSR, CNIH1, BTG2, GADL1, TCAP, PLEC, UBALD1, RPS23, BRCC3, IPO4, SLC2A4, MCM10, ATF3, DENND4C, PKM, HK1, FOS, NUCKS1, PNPLA4, CEP20, LTB, KAT2B, CNPY2, DENND5B, KIF18A, MLH3, PCMT1, RBM4, RPS27L, ATP2B1, LPAR6, ETS1, SLC5A3, MRTFA, LYVE1, RER1, ANXA2, EMP2, OXSR1, AKIRIN2, RNH1, PRPS1, GRK5, CDKN1B, TMIGD2, ERO1A, SPINT1, ANXA11, IPCEF1, CA2, RRBP1, SVOP, THBS1, RAB25, HAUS5, BTG3, IGF1, HSPA4, PIR, PRMT9, GFPT1, GGPS1, SCRT2, TNXB, CCR9, RPS17, LHX8, MTHFD2, CD200, TIMP3, COG3, CCDC3, GK, UQCRH, CTSO, ZFYVE9, ATP1A3, FAM204A, EIF5, POLR2A, PPP2CB, C2orf76, PPP6R3, IFNA2, RHAG, GGA3, MTAP, SCAMP2, MRPL58, PRKRA, LY75-CD302, FOSL2, SGK3, C5AR1, PLIN2, MUC2, LY75, PPRC1, MTTP, PSMB4, NT5DC2, R3HDM4, FERMT1, KLF6, SNAP91, UBTD1, PLPP1, CEP97, ZNF135, TBCC, PRL, EIF3J, ADRB1, JUND, C1QL2, PAPSS2, UBL7, MANF, MXRA5, ARL9, RPRD1B, CXCL14, WDR77, CCN4, HNRNPA0, GET1, CDV3, ETNK1, CSF3R, PLA2G12A, ELP1, EIF2S1, RTN4, HACE1, SLC26A5, NFE2L1, NEURL1B, LMO4, DHRS4L2, B3GALT2, CD1C, KLHDC3, SNRPB2, PRKCH, NR2F2, GSN, YLPM1, BCL11A, EHD4, NUP35, TM9SF2, LEP, STN1, ABHD10, EPPK1, GOLGA6L6, DNASE1L3, H3-3A, PIP5K1B, C1orf174, NT5C2, ZHX2, SYTL2, CD55, RGS5, ARF1, IFI44, CXCR1, NOP56, BHLHE22, NHERF1, IL10, P2RX5, BAX, IL1RAPL1, KRT17, LIAT1, CMKLR1, PHGR1, GRAMD1C, CXCL10, POLD2, RGS21, POLD4, SLC66A1, KPNA2, MPST, CHERP, FASTKD5, BTD, SOSTDC1, NOP2, SOCS4, RNASEK, SETD9, IGLL5, CASP8, MMP19, SSR3, CCN2, PPHLN1, RAB11FIP4, ATP2A2, SMOX, GSTCD, CDK17, POPDC3, RAB9A, USP2, CERS5, LMOD3, ALPL, JTB, BBX, ITM2C, RHOF, RNF34, LITAF, CHRNA9, PC, DENND3, SDC4, PGAM2, FAXDC2, SAT1, B3GNT9, ETS2, UBE2D2, ARHGAP12, DUSP2, AMN1, WDR43, UTP4, FOXD3, FCRL6, TMED10, SLC25A22, HSPA1B, NPPA, ODC1, MAP3K5, TUBA1C, ARG2, RANBP2, ABL1, SSH2, TMEM218, GCLM, BTLA, SPIN1, TUBB3, IFITM5, PDPK1, FUBP1, LCK, CRYGB, HBZ, CHMP4B, MEGF6, LIPG, TGM2, ARRDC3, CLDN4, RND2, ADAM19, AGMAT, R3HDM2, SOX3, RTL1, SOX14, PRXL2B, LMNA, DDOST, TNK2, STXBP2, SERPINB6, TNIP1, TXNRD1, RHCG, DAAM1, CFHR4, CXCL8, NKX2-1, EIF4E, APOC2, WDR26, ID1, GEMIN4, SPRYD4, TRAF1, CDC5L, HEXIM1, APLP1, MCM5, CTU2, RND3, HSPB8, ZG16, STAU2, CLIC4, MLKL, MLLT11, AHNAK, HIF1A, CNN2, TOP1, FMN1, STXBP1, INPP1, YAF2, CSF3, HPX, DCT, PDXP, F10, FLI1, ZFP64, CCL19, TIMM23, LTB4R, PRMT6, RPL36, RTL9, GBGT1, SLK, ZP3, FGL2, FAF2, PIM3, ABCB4, RAB11A, CAMP, RPL7L1, ANKRD9, GPR18, TMEM53, OSGEP, BCO2, COPS7B, ARPC1A, GAPDH, ATP7B, CD274, RPL36A, AEN, PYCARD, COLEC12, SLC38A2, NR0B1, MYL11, LARP1, DICER1, FSCB, RBP4, ZFAND5, PIK3IP1, TOB1, NTF4, ATP1B1, G3BP2, SRGAP3, ARHGEF16, CLPX, CLEC4E, IFI44L, COX7C, TRIM69, PPP3R1, RHBG, AVPR1A, SMARCB1, SNX24, UGT1A6, ASPM, ALDH5A1, UMODL1, CTF1, ANG, LECT2, CBR1, SPINT2, IFRD1, CLDN15, METRNL, SULT2B1, TUBB, AKTIP, CLASP1, PNP, TNS4, EEF1A1, MAFB, SEC61G, SERBP1, ABCC4, FAU, HSPE1, BDNF, SPCS3, RPS16, IL12B, C7orf57, CDC42SE2, ARL4C, CCND2, DNAJB9, MSX1, CWC27, HSPA9, SIKE1, PERM1, HSP90AA1, CRK, GNB2, CDC42EP5, PEX26, ETF1, UCK2, RHOA, COMMD1, TMPRSS11B, SULT6B1, ACSBG2, ADAMTS1, CERK, NCAN, COG7, NOCT, ACBD3, GADD45A, FASN, UBE2B, RAD21, ATF4, SLC7A2, MAGI1, POLR3E, ZBTB22, SLC25A12, MOGAT2, HSPA13, NIPAL1, ALCAM, LRRC1, RC3H2, CTBP1, RRP9, JUP, TAX1BP3, DLG1, DHRS4, AGO2, SLC39A1, HP1BP3, PPP4R1, RUVBL1, PGLYRP2, GPI, CDK4, TLR3

Column: Table_2.xlsx-Suppl_Table_2-Unnamed_8
Caption: Click here for additional data file
Genes (1049): ZKSCAN4, C1orf174, GDA, HSPB8, RHOF, TMED10, REM2, RGS14, FUNDC1, PHOSPHO1, GIMAP7, STN1, NFKB1, ZNF341, BTLA, COG7, HSPA13, SNU13, NUP35, CHAC1, CHD1, ACSL4, IFI44L, DCAF13, NFE2L1, SNF8, COQ10B, CUZD1, GGPS1, MAPK13, C1QL2, LRRC49, SLC25A12, DHRS13, MORN3, NT5DC2, DUSP14, GNPNAT1, TXNIP, NACA, CYP2J2, CLIC2, DNAL4, TAPBP, RTN4, NARF, WASL, PERP, PRSS27, CERK, PDE4B, ACOT7, LHX8, ANGPTL2, USP4, PEX10, BCO2, CDA, ABCF2, NOCT, ZNF146, MIEN1, ATP2B1, SLC66A1, RAB7A, PTS, ATP5MC3, LTB4R, HIRIP3, AIFM2, KPNA2, ZFAND3, PLEK2, CTBP1, PPP6R3, CSF3, H1-0, GADD45A, TMPRSS11B, MINDY4, EIF4G1, IMPDH1, GK, SOX14, PCGF6, UBE2R2, MAFF, CXCL8, MAPT, ADAM23, ATP7B, LRRN4, HLA-C, ZFYVE9, NIFK, ZFP36L1, IRF2, MEAF6, EHD3, MCM5, SPCS3, TRAF6, IL21R, YWHAB, SFT2D2, LMNA, DSP, SPINT2, CTSZ, NBN, TLR3, PPRC1, DLG1, LONP2, ABCG2, PPP2CB, RAB11A, NPDC1, RNF121, RSPH6A, MAGI1, CCDC40, PAQR8, SLC39A1, ELP1, YRDC, CASP10, SLC20A1, RRBP1, C7orf25, SGTA, TRAF1, DNMT3A, ATF3, DUSP5, PEX1, ELL, F2RL1, CRISP3, GADL1, MMP19, SOX2, TNFRSF6B, RNF139, PLS3, ZFP64, HLA-B, PDPK1, MAP2K2, TP63, PRMT6, FN1, PNP, NCEH1, PAPSS2, SPATA22, LSM14A, TWIST1, MFSD6, DNAJC5, GJB1, WDR43, KLHL6, KCTD5, COX6C, CLASP1, GNA13, CLP1, DDIT4, TAGLN2, SVOP, CTU2, TMEM127, BCL2L1, RPS27L, NKX2-1, PEF1, G3BP2, TLCD4, POLD2, ATRX, CCN1, RND2, COL12A1, C7orf57, CDC42SE2, BLVRB, ABCF3, POPDC3, HRAS, BAG4, SPAG6, ZG16, PCF11, ARF1, CLEC4E, RPL8, HSPA4, AKIRIN1, RPL7L1, UBE2D2, CCDC3, PAX1, STXBP2, CR1, PLA2G12A, BRF2, ARRDC3, CSTB, CD83, NOP58, C6orf136, SKA2, HAMP, BTG3, TPST1, FNBP1L, IER5, MTAP, HK1, MGAT3, IPO7, ITSN1, PLSCR1, RGS5, CA2, GALNT18, RTL9, IRGC, MYOC, FABP6, CXCL14, BRD2, RRP9, TBCB, FADS2, CD84, ATP2A2, HSPD1, TM9SF2, TIMM29, SH3BP4, GFPT1, HRNR, DDOST, EXOC1, C8G, CPSF2, BCL3, ITIH3, GET1, GRAMD1C, LECT2, CRK, CCL20, AMPD1, ZNF729, NEURL1B, LEPR, ITGB1, SLC30A1, LIPG, ABHD2, FSTL3, NHERF1, SMARCB1, SMIM11, CHMP4B, RAPGEF2, G6PC3, HEATR1, IER2, NKX3-2, MPHOSPH6, JAZF1, ASB14, PEX26, NUCKS1, SPRYD3, CEACAM1, COLEC12, ELAC1, ATP2A1, TKTL2, MTOR, GNB2, CXCR2, BBX, PLK3, CDC42EP5, INPP5A, MED19, CD81, FAM20C, PHLDA2, TRIM14, MAP3K5, PIR, ARL15, GNL3, DENND5B, DHRS3, PRL, PGLYRP2, DNMT3B, NOP2, OLFM1, AGPAT4, TBL3, LPL, CXCR1, JTB, CYP2F1, IGFBP6, CRHBP, RBM4, LRRC58, CDCA7, SLC5A3, SIKE1, GIMAP8, NTF4, GBP1, RNASEK, PDLIM4, OSGEP, RHOB, AMD1, CASTOR1, FOSL2, THBS2, C5AR1, SOX3, MKRN2, GNL2, HMCN1, RFC3, CCL7, PTGIS, TPM3, SRGAP3, RETREG2, DDX3X, LPAR6, MARCHF3, PRKAG1, IL10, MRTFA, VCAM1, SULT6B1, KRT16, PRKD2, USP2, GCLM, ADRM1, HOXA7, CRABP2, TRAM2, INAVA, WDR26, PTPRF, EPPK1, TACSTD2, PIM3, SRSF7, PRKAB1, ABHD10, LSR, NPPA, IFNA2, ARL4C, KAT2B, CASP8, MAFK, CTLA4, BCKDK, TWIST2, JUNB, NRG1, GPR180, TLR5, IL12B, FAF2, RNF40, CXCR4, ARMH1, BHLHE22, FAM13B, DLG3, PSMB4, RSL1D1, PRMT1, CPLANE2, TOB1, TMEM218, YWHAZ, PHETA1, ABL1, CLIC4, POGLUT3, PRR27, PIF1, GLS, CTSO, ARL5B, IL4, NHS, EIF3J, SOCS4, CRISPLD2, NUDT8, MANF, ZNF471, HMOX1, CTDSP2, F10, P2RY8, HSPA5, KIRREL3, LYVE1, MMP3, SCAMP2, CIDEC, SLC2A4, C1QBP, DNAJC5B, ETS1, ATF4, TMC5, CYP7A1, ERO1A, UMOD, MLF1, SAA2, APOA2, IFITM3, EEF1A1, LITAF, PPHLN1, ALDH18A1, ACOX3, PYCARD, COL14A1, SEC61A1, GATAD1, MUC2, CDKN1B, DNASE1L3, RASGEF1B, PRXL2B, ARPC1A, ANP32E, ARL4A, CSRP3, ITGA6, THOC1, TNIP1, ANKRD9, CHERP, CRYGB, TRIM69, SMTN, CNN2, R3HDM4, PBLD, CCDC86, CFD, MYLK, ARHGEF16, GALNT5, THBS1, TGM2, GGT5, DNAJA4, HCAR2, CYRIA, ATP1A3, SERPINB1, PLPP1, BTN2A1, UTP25, CEBPD, CEP295, DAAM1, DKC1, OXSR1, TM2D2, R3HDM2, RGS1, SPATA13, POLD4, IRF6, LALBA, HAGH, P2RX5, ZPR1, GBP3, PRKN, ABCC4, CLDN15, PDE7A, GBA2, SAMD9L, FLI1, WDR77, PRKRA, MCM2, FITM2, TNK2, FERMT1, POF1B, G3BP1, IFI44, DLL3, PRB3, SEC61G, ANKH, FAH, MMP13, MCM10, CDK4, HSP90AA1, DUSP22, RACK1, ADGRL2, ARHGAP12, ARL9, KRT14, LACTB2, SCRT2, PMP22, TFPI2, ACBD3, SSH2, SLC25A17, LCK, RASL11B, MEGF6, HMGB3, ERMAP, ADRB1, COG3, RC3H2, ZFAND5, ARF5, UBL7, ZBTB1, ACSBG2, RHAG, HNRNPK, DCTPP1, PRKCH, DMBT1, DCUN1D5, PIP5K1B, RNF34, MYCL, MAFB, ETNK1, MXRA5, RPS23, UBE2B, SNX24, MOG, COPS7B, PIK3IP1, TOP1, MED26, APLP1, CCDC127, MOGAT2, NCAN, BMP4, RAB1A, CFB, TRPM7, SLC3A2, CD28, COL28A1, ZNF135, IL1RAPL1, CTCF, TMEM120B, FCGBP, CERS5, FSCB, FAM135A, TIMM23, FDX1, GSTP1, MTHFD2, B3GAT2, F3, SPINT1, LIAT1, ZNF79, SPACA4, SNRPB2, EHD4, SETD9, FAM204A, MET, BRCC3, MARCKSL1, LY75, LSM2, CCL14, TSKU, TSLIG1, LARP1, DENND4C, TOM1, FAHD1, RAD21, YAF2, RRS1, RHBG, PDXP, DYNLL2, SERBP1, CEBPB, DEPDC5, CH25H, CCNE2, LEP, ABCE1, CCDC18, FASN, BCL7B, MID1IP1, DHRS4, FMN1, PNKP, FAM89A, RPP30, SLC38A2, ABHD17B, POLR2A, TLN2, DENND3, PM20D2, FKBP11, AGO2, CD53, YLPM1, ZNF214, UGDH, FAU, SAT1, ADAM19, CBR1, MTF1, FGFBP1, IFRD1, H1-10, SSH1, CCL19, CD1C, ZNRD2, RAB11FIP4, TRIM16, SUPT6H, INPP1, SRPRB, BTG2, TSC22D3, CDV3, TCAP, GTPBP2, CNPY2, ETF1, UQCRH, METRNL, B3GALT2, HSPE1, ZHX2, MRPL58, GSTCD, JUND, ANKLE2, PPP1R3B, SMOX, AKTIP, UBTD1, PDCD6, FOXA2, IL11, CD22, FAM3C, AMN1, NTAQ1, PCMT1, ST6GALNAC2, GOLGA6L2, TPX2, ANGPTL7, DDIT4L, CCN2, LAMA3, PNPLA4, CEP97, DTX3L, STXBP1, NIPAL1, BBS5, LIMA1, CTSF, PRELID3B, ALDH5A1, LRRC3B, HBZ, BNIP3, CEP20, PTPRA, NUPR1, RAP2B, ZNF501, RGS12, RPS16, FUBP1, GLIPR2, EIF4E, SPRYD4, TBL1XR1, TXNRD1, SLC14A2, HMGCR, PIEZO2, ATP1B1, LMOD3, NKX3-1, SEC23B, IL12RB1, PIK3R5, CDC5L, CCN4, PKM, FCRL6, PPP1R15B, ATF7, CXCL10, KPTN, HSPA9, DDX5, TRABD, CTPS1, IL7R, EIF1, AP1AR, ADCYAP1, CD274, AHNAK, CSF3R, RARS2, CTSS, NAT10, SRR, HACE1, ARG2, SYTL2, RBM45, APOC2, GABARAPL2, NT5C2, C7, ASPM, ITFG2, MFAP1, LRRC8C, IPCEF1, RGS2, SNAP91, REEP3, GOLM2, CD40, KIF18A, PC, EIF5, NPM1, HAUS5, RER1, HACL2, MCF2L, JUP, ARHGAP27, SULT1C3, PEX13, GYG1, UGT1A6, BCL11A, MGST1, ASL, ZP3, FGG, GSN, PPAN, IRF1, CHCHD4, CASP3, HTATSF1, PERM1, SLC5A1, SAR1A, EXOSC6, EIF2S1, DCT, ANXA11, THAP1, PLEC, EGLN3, CAMK2N2, HSD3B7, HNRNPA0, HIF1A, RASSF8, FTH1, LY75-CD302, AEN, DUS4L, RANBP2, CRYAB, CLDN7, FBLIM1, PIGG, FOXD3, MYL11, POLR1B, IGF1, RAB25, BTD, MTTP, SOSTDC1, SERPINB6, SLK, MFSD2A, CCND2, TGM1, GEMIN4, DDX18, MVP, TAX1BP3, ANXA2, UBALD1, RHCG, PLAC8L1, WDSUB1, FGL2, FAXDC2, JUN, CCL16, RDH12, MYC, TENT4B, CWC27, NOP56, PHGR1, ABCB4, CCR9, FASTKD5, MYO9B, ANG, TUBA1C, UCHL5, KRTAP9-1, MAG, ADAMTS1, ODC1, ADGRE3, POLR3E, TNS4, KLF6, BNIP1, CDKN1C, RAC1, TUBB3, GPI, AGMAT, ZBED8, ANAPC5, IL1R2, IL1RAPL2, RAB9A, MLH3, DICER1, PPARD, TIMP2, LCMT1, FRAT2, RHOA, SLC25A22, TRAPPC13, ETS2, KRTAP12-2, CLPX, APOO, RBP4, VAV1, ITM2C, DPP9, BAX, HSP90AB1, MLKL, EMP2, GAS7, BRINP3, TIMP3, PLA2G4B, PRPS1, KRTAP10-10, PRMT9, IPO4, FARSB, DUSP2, CD55, COMMD1, SF3A2, MCL1, ZBTB22, PDXK, MAPK6, CTF1, CAMP, DNAJB5, SPIN1, CXCL2, PSG8, VEGFA, TARDBP, ALB, AKIRIN2, RUVBL1, ZNF180, SHH, ELOVL1, C4BPA, KRT17, MAP4K4, RAP1B, BCL6, DPY30, MMP9, AKR1B1, MBD2, FOXL2, SSR3, PLEKHG5, FBXW7, SHOX, IFITM5, DFFB, SOCS1, ARRDC2, C2orf76, PLIN2, IL1B, CNIH1, GBGT1, FNTA, SCIN, TTC31, SNCG, TTC9C, RPL36A, BDNF, SESN1, MYO18B, ATG16L1, ALPL, LTB, TBCC, GID4, FOS, PTGR1, CYP27A1, RNH1, RPS17, CDK17, COX7C, ANXA1, AGT, PML, RGS21, SLC9A3, AGR3, UCK2, BMI1, RPL36, PFKFB4, TUBA1A, TAP2, NUAK2, DHRS4L2, RNF212, EOMES, MOSPD2, XPOT, NDRG1, RPL23, MIOS, NDUFAF4, BRWD1, KLF2, AHR, SDC4, TNFSF10, PFKFB3, MLLT11, HP1BP3, F2, PGAM2, AVPR1A, KLHDC3, TMEM53, SSC5D, GPR18, RRP12, PTGS2, UMODL1, SLC7A2, CYCS, FRRS1, DNAJB9, GTF2A1, TMIGD2, FIBIN, GREM1, MSX1, SLC30A4, CHRNA9, CFHR4, EHMT2, NIF3L1, SLC17A5, STAU2, DGAT1, ELOVL7, GRK5, PIK3CG, IL10RB, RPRD1B, MPST, LMO4, PPP4R1, SMCO4, ZNF185, NLRX1, SGK1, SOCS3, POLDIP3

Column: Table_10.xlsx-Suppl_Table_10-Unnamed_1; Table_9.xlsx-Supple_Table_9-Unnamed_1
Caption: relation to C (control, no exposure/no response) group. Functional analysis was performed on 1436, **10**  Click here for additional data file
Genes (25): IL1B, IL4, IGF1, STAT3, EGF, SP1, IL6, NR3C1, CHUK, MYC, IFNG, IL15, F2, TGFB1, KRAS, TNF, RELA, TP53, ERBB2, NFKBIA, IL2, EGFR, HGF, SMARCA4, VEGFA
